Source: Rummagene, which extracts columns of genes from supplementary tables. Genes are given as human symbols even where the study used another organism, and not in the table's order.

Genes (9): CYBB, HK1, HK2, HMOX1, HPRT1, IDO1, LDHA, PFKM, PKM
Column: srep20250.nxml--Genes
Caption: Bio on CFX96 (Bio-Rad). The primers used in the present study are listed in **Table 1**  Primers used in the present studyiNOSArg1HO-1IDO1NOX2TGF-β1Glut1HK1HK2PFK1PKM2LDHAHPRT

Paper: PMC4735296
